Paper: PMC9849949
Source: Rummagene, which extracts columns of genes from supplementary tables. Genes are given as human symbols even where the study used another organism, and not in the table's order.

Column: Table_1.XLSX-Atrial_fibrillation-Unnamed_13
Caption: < 5 × 10−8. Detailed information about AF/HF-related single-nucleotide polymorphisms (SNPs) is shown in **Supplementary Table 1**  Click here for additional data file
Genes (80): AGBL4, AKAP6, AOPEP, ARHGAP10, ARNT2, ASAH1, ATXN1, CAMK2D, CAND2, CASQ2, CASZ1, CDK6, CEP68, CFL2, CGA, CREB5, CUL4A, DGKB, DPF3, EPHA3, ERBB4, FBRSL1, FBXO32, FGF5, FRMD4B, GATA4, GJA5, GNB4, GYPC, HCN4, HERC1, HIP1R, HSF2, HSPG2, IGF1R, IRF2BPL, KCND3, KCNH2, KCNJ5, KCNN2, KCNN3, KIF3C, LHX3, LRMDA, LRRC10, MEX3C, MYO18B, MYOCD, NACA, NAV2, NEURL1, NKX2-5, NR3C1, PHLDA1, PITX2, PKP2, PPFIA4, PPP2R3A, PTK2, RBM20, REEP1, RPL3L, SCMH1, SLC27A6, SLC9B1, SLIT3, SMAD7, SORL1, SPATS2L, SSPN, TBX5, THRB, TUBA8, USP34, UST, WIPF1, WNT3, XPO7, XXYLT1, ZFHX3
